Paper: PMC8740777 (part 1 of 2)
Source: Rummagene, which extracts columns of genes from supplementary tables. Genes are given as human symbols even where the study used another organism, and not in the table's order.

Column: FSB2-36-0-s001.xlsx-Table_S3-Unnamed_13
Caption: Reactome Pathway Database https://reactome.org/ or Metascape https://metascape.org/ and the results are provided in Tables **S3**  Table S1‐S6  Click here for additional data file
Genes (932): JPT1, CCT6A, IRF3, MMP2, OS9, CDH2, METRNL, PDE4DIP, INHBA, NUDT1, HTATIP2, ZFR, EZR, TMEM98, SVBP, LHFPL6, SOX4, TFAP2C, CYBA, SEC62, CAPNS1, NDUFB5, C5orf15, BSCL2, MAFF, NR1H3, ZDHHC12, GJB2, TUBA1B, BMP1, PTGES, RAB31, FAM20C, LARP7, ID1, LYPD1, ACTR10, TAP1, MAGED2, MDK, VIM, CPXM1, MIEN1, MXRA7, CCL2, PSME1, DCBLD1, TPRA1, FYN, APIP, MMP3, SDC4, TM4SF1, PSMB9, CKS2, TMEM134, TNFSF13B, NFE2L2, PMP22, LRPAP1, PMAIP1, CFB, PLAU, RPS2, SERPINB6, CDC20, SOCS1, HES1, SLC35F1, AKR1B1, ORMDL1, DCN, RPN2, MCAM, ATP6AP2, HLA-DPA1, ABHD16A, TRIM69, RBP1, MSN, TUBB4B, AKAP12, S100A11, HLA-DQA1, CXXC5, UNC5B, FIBP, HSPD1, TMX1, DPP4, HNRNPA1, SAMD9, TMED10, ACO1, CYP1B1, SHB, TMEM230, FBLN5, ASS1, PDIA3, KIF5B, SNTB2, SLC39A14, LUM, SARAF, RASSF8, COL6A2, PHPT1, TMEM238, ETHE1, PHF20, SYNE1, CXCL9, ATP1B1, SEC22B, PJA2, ANPEP, RSPO3, DNAJB6, KRT7, MSX2, LOXL1, MCM7, FOSB, CALM1, CA12, BMERB1, SELENOF, C1orf122, CXCL6, SMIM19, RHBDD2, RGMB, HEXA, TNIP1, EVA1B, CLEC2B, POLR2J3, CD47, TNFRSF6B, TCEA1, PNPLA2, PSME2, GCHFR, ATP5PD, C12orf75, NME2, ERP44, RNASEH2B, EMC10, RGS16, PNP, IFITM2, IFI30, PARP1, GLUL, CSF2, RPL3, EPSTI1, LGALS9, TRIM16, RPL14, HCK, ACTR6, ZFP91, RPS17, CHI3L2, CANX, ATOX1, KLF10, RPS3, C6orf62, LMO4, ZNF428, APOL1, LAMP2, MYL12A, G6PD, PBXIP1, CD46, APP, CCL5, NUB1, ARF5, CD82, WNK4, PTTG1, SAMD9L, GBP2, HMGB2, JUNB, AK3, NAMPT, EDEM2, OAS1, ACADVL, PKIG, MSRB1, TUBB, IRF2BPL, FAT1, RRAD, CD274, RPS5, APOC1, UBE2J2, IFITM10, CCN1, SMIM14, GNAI1, COL22A1, CHMP5, ORAI3, AZIN2, PPP1R15A, NHERF2, LRRC59, GRN, SRM, PRDX3, ADAMTS9, SH3BGRL, ITM2B, PLAAT4, FN1, ITGA3, S100A13, NUDC, BLOC1S1, EFEMP2, WDR83OS, RUNX2, CTSD, ATP6AP1, NFIB, PDE10A, DYNLRB1, COX5B, TMEM138, TMEM35B, NQO2, IAH1, SGCB, NDFIP1, FMC1, ZFPM1, CCM2, EIF1B, TSC22D1, PARP9, PLPP3, LRRC61, CRIP1, ANGPT1, DKK3, SEMA3C, SQSTM1, TCEA2, CD151, UQCRH, DUSP1, HLA-E, APOL3, RPL22L1, ISG15, SDF4, S100A10, GBP3, TRIOBP, PCSK1N, CTSA, IFI6, PTPRN, BID, PGRMC1, ELF3, COX17, CD44, UBE2L6, PDIA4, CEBPB, BST2, RTKN, ATF4, CTSZ, CENPW, CPM, NRP2, GCLM, NNMT, PPCS, SCOC, CCL7, CAMTA1, FUCA1, VMP1, MARCKS, CAMK2N1, JUND, PNKD, CHMP4A, TUBA1A, SYNC, RANBP1, CNP, CDC42EP2, IER2, BACE2, SMURF2, RTP4, PON2, RPL17, H2AC6, ARMCX2, FHL2, HERPUD1, IL23A, TNFAIP6, CXCL2, UBC, HM13, RARRES2, PID1, MFSD2A, GABARAPL1, HLA-DRB1, UBE2Z, STX11, RPL6, MAP1A, SCPEP1, SECTM1, HMMR, KPNA2, TRIM22, EIF4A2, ITGB8, MIDN, TMBIM6, CALHM6, C3, FKBP11, MAP9, CHAC1, LGMN, CSTB, MT1M, IGFBP7, MT-CO1, SLC3A2, HMGA2, PSMA4, HSPA8, POLD4, HMGA1, HLA-DQB1, SDCBP, PTK7, LY6E, UBXN4, IL6ST, DDX5, HLA-F, ACTN1, VAMP2, LTAP1, RASD1, VAMP5, TAX1BP1, ZFAND6, CTNNA1, RIMS2, HPCAL1, NPPB, SUSD6, MT1H, ARHGAP22, IRF7, CARD16, PLP2, CXCL10, PDPN, SQOR, COL1A1, EML1, TIMP1, H2AZ1, BTN3A2, BIRC5, TSPAN9, DNAJC4, FABP5, TMEM59, STMP1, RCN2, PIGP, RAP1B, NPM1, H1-0, DNAJC15, NOVA1, G0S2, WNT5A, CENPE, DDIT3, RPSA, APOE, RTN1, PTX3, ETV7, MYOF, CNIH2, IGSF8, SON, TRIM47, CHMP1B, ADGRE5, VAPA, ANAPC16, C1S, N4BP2L2, TAPBP, TNFRSF18, ECH1, MMP24OS, LDHA, HLA-DPB1, HLA-DMB, BACC1, ITM2C, SMAD1, ITPRIP, PHLDA3, SERINC2, CTSS, LGALS3, BTG1, P4HTM, TAP2, RPL29, SRGN, ANKRD22, GPR84, ALKBH7, CALM2, BLVRB, SNRPN, APOBEC3G, CSGALNACT1, MMP14, S100A6, TMED1, TYMP, ZC3H12A, RAB13, TRAPPC6A, OASL, HLA-A, VCAN, DNAJC1, ACTB, SNRPD1, DDIT4, PSMB8, KCNN4, RPL35, SLC7A5, SDHA, CAPG, BEX4, PSENEN, IFITM1, SOX2, CFI, QSOX1, OCIAD1, TGIF1, BAMBI, LIMCH1, LEPROT, MAP1LC3A, PTPRE, EDF1, SCP2, ITFG1, MT1F, XAF1, ASCL2, COL4A1, CCPG1, VASN, CAMTA2, ZFP36L1, TUSC3, ERP29, CDC42SE1, NIBAN2, SERPINE2, CTSB, IFI27L1, TSTD1, TMEM165, ATP6V1G1, SNAP25, PNRC1, TMEM14C, SCARB2, LCN2, TNFRSF12A, CYB5R3, CENPV, TGFBI, HMGB1, RILP, CD38, IFNGR1, WBP1, H2AC25, CKS1B, ATRAID, KRT19, SKIL, BBLN, DEGS1, HAS2, SNRPB, ACSL4, PDLIM4, LAPTM4A, SLC25A37, DDX60, SLC43A2, PTPN2, SERPINE1, EEF1D, RRM2, CD9, COL1A2, CNN3, HSP90B1, ALDH2, PKM, MT1A, SSPN, GPM6B, LAP3, PCNX2, DDAH2, STAT1, TCF25, HBEGF, TNFRSF14, IER3, NUPR1, ACSL1, RCAN1, RAB5IF, LGALS3BP, NCSTN, EMC7, RPL28, TSPAN3, CXCL1, NUDT16L1, CHN1, GPC6, SERPING1, YWHAE, SIGIRR, MT1E, NUSAP1, BNIP3, ANP32E, JKAMP, PAICS, TAF10, TK1, RBMS1, RPL5, ACOD1, C18orf32, CLSPN, UBE2C, SOX11, TRIM8, TSPAN4, C12orf57, NKD2, CLDND1, SLC2A6, CD55, SSR3, ODAPH, SSR4, ISCU, CD81, ATF3, CAPZA2, H1-10, AIM2, GADD45G, TCIM, NME3, CHD2, ABCA1, TMEM179B, TYMS, PI3, YIPF3, TNFRSF1B, DCBLD2, SMDT1, ENO1, FTH1, MAP1B, FDPS, MAL, TNFAIP2, CCDC85B, MRC2, ST3GAL4, IFRD1, PGLS, EGR1, APOL6, SEPHS2, TFPI2, POU3F3, GBP5, ABCC3, SLC16A3, REX1BD, PRDX5, KIF20B, UXS1, CXCL12, RPL9, DYNLT2B, TSKU, TMEM190, EBI3, P4HB, COL7A1, NR4A2, LAMP1, RRAS, SCN1B, SERPINB1, CENPF, BTG3, NQO1, ID2, SRPX2, BSG, SLFN5, METTL23, IFITM3, ARID5B, CHMP2A, TGM2, RPL21, ARL6IP5, IL1RN, H4C3, GOPC, FBXW5, CITED2, DNPEP, PILRA, GFPT2, SLC43A3, CCL3L1, TUBB3, FABP7, GBP4, WIPI1, NINJ1, GAL, EEF1G, VCAM1, NAT14, CXCL8, ATP13A3, RPL8, ANXA5, MKI67, RPS10, GGT5, GINM1, CSRP1, DYNLT1, ME1, COA5, MT1G, GPX4, IFI27, LIMS1, NUCLEOLIN, AGRN, PTPRA, CYB561A3, TEX264, CALD1, IRF1, NFE2L3, NME1, RAB4B, SMIM29, PRC1, CSNK1A1, CHI3L1, FBXO2, TVP23A, TMEM54, TMBIM4, CCT3, GRAMD1A, GBP1, C1R, PDLIM7, TRIP6, HLA-C, UBE2E1, RSRP1, UGP2, WFDC2, NPTN, MAD2L2, UNC50, PSMB10, FOS, CTNNB1, LYN, SPEG, CXCR4, COMMD6, ATRX, RAN, TUBA1C, SMC4, MGLL, GCH1, MEIS2, MGST1, RHOBTB3, RPAIN, AGTRAP, EVA1A, GSTK1, PLD3, AKIRIN2, SMOX, NFKBIZ, PLSCR1, NT5DC2, KLF5, COL6A1, CLU, UBE2T, LRP10, SPINT1, RND3, CARD19, ACP2, NPY, MMP1, TMEM132A, IFT43, IDS, LACC1, IL11, LOX, SPARC, A4GALT, GAP43, SELENOM, FST, DDB2, IER5L, CH25H, HLA-B, HAPLN3, GPD2, SLC39A8, APOL2, NUCB1, MSRB2, BEX3, GOLGA7, C1QTNF1, PAPSS1, TMEM120A, CPE, PAPPA, TUBB6, CCL20, APLP2, TPGS2, RPS6, IDO1, LRMDA, TNFSF10, CLIC3, EMC2, B2M, SOCS3, JUN, HMGB3, COMT, SMC2, HNRNPM, SAT1, NPEPL1, PDIA6, RAB42, MT1X, FBXO6, PARP14, CPD, CLDN10, COXFA4L3, RPL4, TMEM158, ZBED11, CTSL, EAPP, ISG20, QKI, PEPD, KRT81, IFIT3, IFI44L, B4GALT1, PPP1CB, LRRN3, COA3, IL15RA, SNRPA, AOPEP, IGFBP3, P4HA2, PSAP, PFN2, PIGT, RSU1, ASPM, NDUFB1, ACKR3, PCLAF, S100A4, HIF1A, ITGA1, TOB1, STMN1, CAV1, HOXB2, DRD4, PTGS2, WTAP, PRSS23, HLA-DRA, RGS3, CCL8, MT2A, IRF9, KRT17, SLC2A4RG, HLA-DMA, TANK, CIRSR, FADS3, RPS4Y1, LMAN2, ARPC5, CHD9, ARPC4, TMEM205, CLCF1, MORF4L1, TPM4, IGFBP4, TOP2A, GABARAPL2, GNG11, CFH, DES, GYPC, FEZ1, CHST11, HSPE1, MED19, SYMPK, CSF3, PDP1, RAB27B, LIMA1, CCNI, CD74, RELB, FAM107B, CHL1, CIITA, ANXA7, FKBP10, MTHFD2, TMEM50A, PALLD, SLC16A6, CST3, MXRA8, CDC42EP3, TPP1, PTGDS, IL6, GADD45B, TPX2, DECR1, PLGRKT, RARRES1, BBX, GLIS3, PSMB4, CCNB1, LIMK2, SULF2, RBMX, NFKB2, L3HYPDH, CRIP2, IFIH1, PMEPA1, CIRBP

Column: FSB2-36-0-s001.xlsx-Table_S5-Table_S5_Characteristic_genes_for_each_cluster_Pan_genes_yellow_A1_genes_orange_A2_gens_blue
Caption: Reactome Pathway Database https://reactome.org/ or Metascape https://metascape.org/ and the results are provided in Tables **S3**  Table S1‐S6  Click here for additional data file
Genes (73): NFIB, CDC42EP3, LMCD1, RPL3, ENC1, IRS2, LTBP3, CFI, RAMP1, PMP22, POU3F2, MYLK, WEE1, RPS18, AKAP9, MDFI, RPS2, FOS, SPRY2, SFRP1, PTN, TP53I3, FABP7, DLK1, RPL11, EIF3F, RPL5, DCBLD2, TKT, EEF2, FDXR, ZMAT3, RPS4X, RPS6, HOPX, DCLK1, RPS3A, NDUFAF8, RHOB, RPL10A, RPS19, ARL4C, FHL2, EEF1G, VIM, RPL7A, KIF5C, RPS27L, FHL1, ANGPT2, CNN3, TUBB2B, METRN, PRSS23, MRPS6, SRPX, AKIRIN2, DLG1, SESN3, GFAP, ID3, PLK2, GTF2F2, COL9A2, MDK, RPL6, NIBAN1, RBP1, TTC3, PAX6, DST, RPS4Y1, RPL7

Column: FSB2-36-0-s001.xlsx-Table_S5-Unnamed_5
Caption: Reactome Pathway Database https://reactome.org/ or Metascape https://metascape.org/ and the results are provided in Tables **S3**  Table S1‐S6  Click here for additional data file
Genes (78): CEBPD, SOX2, PRRX1, CTSS, RAB11FIP1, LYPD1, DSTN, CXCL14, EDN1, CD2AP, CDH2, OCIAD2, LGALS3, MSMO1, ADORA2A, HMOX2, ACKR3, FAM171B, PDPN, CCND2, RDX, CD9, PLPP3, PEA15, PAPPA, ARID5B, C1R, PALLD, CALM1, STAT1, RIPK2, NQO1, ITM2C, AOPEP, MGLL, NES, IGFBP3, MX1, GPM6B, LPP, S100A13, MFGE8, MAP1B, AP1S2, ID4, NPY, COL8A1, FEZ2, IFI27, PCSK1N, DES, CD59, PPP1R12A, SLC35F1, GBP1, TMEM120A, ANKRD1, HLA-E, GAP43, ARHGAP29, PEG10, TXNIP, ITGA1, CRYAB, ELN, CLDND1, FST, GBP2, DLK1, PARP14, WARS1, CXCL2, CLDN4, ISG15, TYMP, PRDX6, IFITM3, RAI14

Column: FSB2-36-0-s001.xlsx-Table_S5-Unnamed_9
Caption: Reactome Pathway Database https://reactome.org/ or Metascape https://metascape.org/ and the results are provided in Tables **S3**  Table S1‐S6  Click here for additional data file
Genes (373): SERP1, LMAN1, CXCL9, GYPC, PSME1, SAA4, IL11, IFNGR1, LGALS3BP, CD44, SELENOS, QSOX1, INHBA, SLC25A37, IRF1, RND3, C1QTNF1, FTH1, CXCL12, SNTB2, PLAAT4, CYBA, LY6E, HLA-DMA, IL7R, NINJ1, PPA1, S100A11, VAMP5, SPSB1, CSTB, PLAUR, GPR84, CHMP5, ITGB8, UBB, TCIM, EDEM2, LMO4, ARHGAP22, CTSC, HLA-DRB1, NUCB2, RUNX2, TGM2, IL4I1, DYNLT1, RFLNA, HIF1A, ST3GAL4, CIB1, OSGIN2, GCLM, KYNU, CLDN1, APOL2, SEC61B, UBD, LIF, EHD1, IL1A, GADD45G, PRDX1, ABHD12, CH25H, MAN1A1, UBE2L6, ISG15, SAA1, IFI16, CD274, TNFAIP2, MT1X, ATP6V0B, OAZ1, MKNK2, ACSL4, BCL2A1, LGMN, PLAU, CHL1, ISG20, SPINT1, CCL2, IL15RA, LYN, HLA-C, RABAC1, OPTN, CXCL2, IFI30, FADS3, MGLL, SAMHD1, RAB5IF, HPCAL1, RCN3, DNAJA1, RNF114, CXCL8, PTGES, DAXX, AK3, LYPD1, TNFAIP6, ARPC1B, MFSD12, GBP1, IL18BP, CD47, GSDMD, AKR1B1, ASS1, SEC61G, ATF5, OAS3, ACSL1, RNASEK, SECTM1, VCAM1, FAM177A1, POMP, CXCL11, RCN1, CCL3, ICAM1, LIMK2, CCL20, TNIP1, TVP23A, BST2, C1S, SOCS3, CSF1, UGP2, ETV7, H2AC25, CEBPD, CCDC71L, CAMK2N1, SERPING1, EBI3, MAP1LC3A, ATP2B1, SLC39A8, FN1, HM13, CASP4, IDO1, VEGFC, IER3, AKR1A1, B4GALT5, MMP14, FBXO6, CSF3, CEBPB, MYDGF, PPIB, SERPINB1, NAMPT, P4HB, CFLAR, BRI3, SP110, TNFAIP3, CPXM1, CD38, NDP, IFI27L1, BBLN, RCAN1, HLA-DMB, TMEM132A, FAM20C, RTKN, PDXK, CHI3L2, DRAM1, APOBEC3G, HLA-DRA, ALDH1A3, SLC16A3, TNFRSF1B, STAT1, USP18, LCTL, PIM2, BID, H2AC6, MANF, KIAA1217, UXS1, EVA1A, NOS2, NFKB2, CIITA, ANPEP, SOD2, RNF181, OAS1, RARRES1, HLA-DPA1, ABCC3, CX3CL1, CD74, CYP1B1, TNFSF13B, RIPK2, LGALS1, LAP3, MCUB, GBP2, FEZ1, IFI44L, CCND1, CXCL6, RHOBTB3, CCL5, CD40, TAPBP, ATP5MK, IL1B, IFI27, IFITM1, SLC25A28, NFKBIA, ADM, DCBLD1, UBC, GBP5, IGFBP7, NHERF2, GLRX, GBP4, PKM, TNFSF10, CCL8, TMEM171, FBLN5, SLC2A6, CDC42EP2, PHLDA2, LRRC61, MT1E, PSMB9, NUCB1, IFI35, FBXO32, CXCL5, CXCL1, MSRB1, GCHFR, PLSCR1, GFPT2, SAT1, SCARA3, PRDX4, WNT5A, COXFA4L3, NQO1, IL6ST, PSME2, DNAJB6, CD82, HSP90B1, SP100, CTSS, CCL7, CD83, CDCP1, GBP3, PDIA3, PSMB10, SQSTM1, GCH1, IFITM3, TMEM208, PSENEN, IL32, HLA-E, CSF2, APOL1, RAB42, ISOC2, CFH, ZC3H12A, RRAS, SDF2L1, SELENOM, PML, SQOR, SDC4, CXCL10, MBOAT7, EIF1AY, DRD4, SEC11C, RRAD, RGS3, SH3BP1, AGTRAP, IFI6, C3, SLC39A14, MX1, EDF1, LGALS9, RHBDF2, GRAMD1A, SLAMF8, ETHE1, TANK, IFIT3, SOCS1, BIRC3, RILP, MSRB2, S100A6, RNF19B, EPSTI1, HLA-DPB1, DENND2B, MAP3K8, HLA-DQB1, TAP1, WTAP, HLA-A, SAMD9L, GOLM1, HMOX1, TSPO, TMEM165, OASL, BPGM, BATF3, NNMT, PSMA6, APOL3, SAA2, MARCKS, SERINC2, SELENOT, MT1F, CYB5R3, REEP5, LCN2, IL6, MGST1, HAPLN3, PLOD2, TMEM179B, CLU, SLC43A3, TXN, TYMP, IFIH1, CXCL3, PDPN, CFB, HLA-F, GSTK1, WARS1, GLUL, TAP2, PDLIM4, MT2A, HLA-DQA1, CALHM6, HLA-B, B2M, RNF213, SLC43A2

Column: FSB2-36-0-s001.xlsx-Table_S5-Unnamed_13
Caption: Reactome Pathway Database https://reactome.org/ or Metascape https://metascape.org/ and the results are provided in Tables **S3**  Table S1‐S6  Click here for additional data file
Genes (174): CUL4B, SPHK1, PDLIM2, NREP, CDC42EP3, SIPA1L2, TPM1, MFAP5, CDKN2B, SLC25A4, EDN1, MYL6, RAB32, TSPAN13, CCN2, RARRES1, ENC1, CTHRC1, FSCN1, PLK2, SELENOW, MYL9, FLNA, ADAM12, TUBB6, HOXB2, MYOF, CAST, AKIP1, GADD45A, CITED2, MSRB3, DSTN, IGFBP2, KRT18, NNMT, NXN, LGMN, PAWR, CDKN2A, COTL1, ANKRD1, FHL2, MEST, FN1, LOXL2, CAVIN1, SERPINE1, PDLIM7, FBLIM1, NEXN, C5orf46, EFEMP2, CALU, EDIL3, PERP, ARSJ, LAMA4, SPOCD1, KRT17, COL4A2, ACTA2, CAV2, LOX, SERPINH1, ITGB5, TPM4, PLOD2, CNN2, SEPTIN11, RTN1, SCG5, TP53I3, GLIPR2, AMIGO2, COMMD6, MYADM, ANXA2, GNG12, TIMP3, SPINT2, EFEMP1, CAP1, STC2, CNN1, MYLK, BEX1, ACTB, FBN1, CSF1, AKAP12, CLDN6, ZYX, FSTL1, F3, PDLIM1, VKORC1, CAV1, KRT8, ADAM19, KRT7, RBP1, CCND2, ACTN1, GAS6, MYH9, TSPAN2, LBH, RSU1, THY1, MCAM, TGFB2, SPARC, ANXA3, FHL1, PHLDB2, ITGAV, CALD1, TMED9, PLOD1, IGFBP4, BACE2, PLAAT3, ALPK2, OSTC, VASP, COL4A1, FBXO2, DKK3, HES4, TGFBI, HSPB1, MOK, PALLD, COL5A1, CCDC80, BST1, PRSS23, ANXA6, IGFBP5, TPM2, LAYN, AHNAK, FBXO32, SELENOM, COL1A1, LMCD1, CACNA2D1, NUPR1, THBS1, TUBB2A, TGFB1I1, KRT19, TAGLN, PPIC, COL6A1, VCAN, GLIPR1, FILIP1L, CSRP1, FLNC, DLG1, VCL, CYP1B1, CPA4, HACD1, COL1A2, ARPC5, VWA1, STK38L, RFLNA, FERMT2, LOXL1, PDLIM5

Column: FSB2-36-0-s001.xlsx-Table_S5-Unnamed_17
Caption: Reactome Pathway Database https://reactome.org/ or Metascape https://metascape.org/ and the results are provided in Tables **S3**  Table S1‐S6  Click here for additional data file
Genes (86): FGF2, BGN, OSTC, CH25H, PTGES, COL6A1, CACNA2D1, LTBP3, BACE2, PKIB, RPL22L1, TNFRSF18, TSPAN9, PLA2R1, TIMP1, NUPR1, CXCL1, CDKN2B, CCL7, KCNG1, SLC20A1, NBL1, GPR84, FILIP1L, SVIL, CCL20, KRT17, EDIL3, RBP1, GDF15, CD82, COL1A1, VCAN, ENAH, POSTN, CYP1B1, RARRES1, FBLN5, CXCL8, PLOD2, MFAP2, CTHRC1, RCN3, FN1, OLFM2, THY1, PTGS2, VCAM1, FKBP10, COL5A1, NTM, COL4A1, COL1A2, IER3, ICAM1, CXCL3, RRAD, NNMT, IGFBP4, CCL8, CDKN2A, FHL2, IGFBP7, CCDC80, KRT18, DUSP6, BEX1, CCN2, RORB, CCL3, COL6A2, SMIM3, WLS, MGP, GPC1, PPFIBP1, ANGPT2, SDC4, ADD3, SDC2, COL4A2, APOE, ATP2B1, SPARC, TNFAIP6, CTSC

Column: FSB2-36-0-s001.xlsx-Table_S5-Unnamed_21
Caption: Reactome Pathway Database https://reactome.org/ or Metascape https://metascape.org/ and the results are provided in Tables **S3**  Table S1‐S6  Click here for additional data file
Genes (523): EFNB2, CCT6A, GAP43, CDK1, GGCT, SNRNP70, DEK, KPNA2, RRM2, ATAD5, TMEM109, RPA3, COMMD4, FADS1, EDN1, MSH6, MND1, CTNNAL1, EZH2, CARHSP1, ASF1B, ITGB3BP, CCT2, RAD21, TPM3, TFDP1, CCNB2, HSP90AA1, H2AX, KIF20B, AURKB, RNPS1, NSD2, EBP, RPP30, TPR, SNRPA1, NCAPH, CLSPN, XRCC5, AKAP12, CXCL14, SRRM1, ANP32A, TUBB6, SNX5, SRSF2, GGH, SRP9, FANCI, RIF1, MACROH2A1, BUB3, TMEM106C, RAD51AP1, NDC80, HNRNPU, TRIM28, MXD3, CENPK, POLD3, TCF19, FBXO5, RACGAP1, HMGB2, H1-5, ECT2, SNRPE, H1-1, TUBA1B, SNRPA, EEF1E1, PSAT1, MRPL3, CENPV, H4C3, TACC3, C21orf58, PLK1, UHRF1, PNN, GTF3A, NXT1, G3BP1, HNRNPR, TFAM, SRSF7, GINS2, LRR1, PTTG1, CENPA, CBX5, TUBB2B, PRIM2, SNRPB, KIF22, HNRNPD, XRCC6, ACTL6A, HAUS8, FABP5, NUDT15, HNRNPK, LIG1, TMEM237, NAE1, SASS6, XPO1, NT5DC2, RAD51, DIAPH3, NUP62, CENPX, TEDC1, TMEM97, ENO1, PSMC3, FJX1, CENPN, H2AZ2, MYBL2, BRCA2, YWHAH, IDH2, MIS18BP1, SAE1, SFPQ, CRIP1, PIMREG, RPLP0, CDCA3, HELLS, HAUS1, CDCA8, ACYP1, DUT, LSM4, MCM5, EXOSC9, DEPDC1, CHEK1, RBBP4, PHIP, UCHL5, MKI67, GART, HMGN2, CCNA2, NUDC, MCM3, RRM1, NDUFA6, MZT1, NCAPG, SHCBP1, ALDH7A1, NCAPH2, STMN1, GTSE1, C9orf40, SNRNP40, GLO1, TOPBP1, TUBA1C, CENPW, PSIP1, BARD1, SRSF10, SNRPF, ANP32B, DSCC1, RAD23A, SYNE2, FH, NHP2, C1QL1, EZR, ABCE1, FBLN1, FUS, SSRP1, MASTL, RFC5, NPM1, PFKP, LSM5, PHF5A, VRK1, PAXX, RFC3, SMARCC1, RPL39L, PRC1, CTCF, PSMG1, HNRNPDL, GPN3, CCNB1, MTHFD1, COPS3, MZT2B, YEATS4, CCDC14, HSPH1, CENPH, SMC4, PAICS, CKLF, SMC3, SRSF3, NUDT1, IPO5, H1-10, TIMM10, SVIP, CKS2, SNRNP25, ANKRD1, TUBG1, KIF15, CEP57, SET, NUSAP1, YBX1, HMGXB4, HSPE1, DTL, WDHD1, HAT1, MCM7, PRR11, RAB11FIP1, ANAPC11, HDAC2, SGO2, MRPS34, NOP58, LDHA, RPS17, SMC1A, TMPO, HIRIP3, CIP2A, DTYMK, KIF4A, PEG10, CTPS1, CASP8AP2, HNRNPM, PTMA, HNRNPH3, CKAP2L, SLBP, HMGB1, AURKA, DBF4, DDX21, CKS1B, RBBP7, ASPM, ANP32E, POLA2, CCNE1, CKAP2, KLHL23, TTF2, PRIM1, MRTO4, FOXM1, NAP1L1, TK1, SKA1, DSN1, KIF11, RNASEH2B, PARP2, CDC45, SMS, CDCA7L, SNRPD1, RANBP1, NUCLEOLIN, PPM1G, DDX39A, PTN, HSPD1, ESCO2, TUBB4B, CHAF1A, ARL6IP6, RBBP8, PCNA, PPIH, MRPL12, CMSS1, ARGLU1, CD320, BCL2L12, GMNN, HMGB3, CDCA2, DDX46, DDX39B, MAD2L1, ANLN, SAP30, CYCS, MRPL11, TMSB15A, PUM3, PTBP1, UPP1, NCAPG2, UBE2C, HMGN1, MCM2, FEN1, TIMCC, ILF2, PCLAF, PAFAH1B3, DNMT1, PGP, CENPF, HAUS6, LDHB, E2F1, SMC6, CENPE, C12orf75, NNAT, PKMYT1, PHF19, BUB1B, CEBPZ, CEP55, KIF23, SMCHD1, SLF1, H1-4, NUP107, CMC2, WDR76, RFC1, LSM6, PTGES3, DYNC2I2, H2AZ1, HSP90AB1, RFC2, PHGDH, CCNE2, TEX30, USP1, SOX2, MZT2A, EIF2S1, UBE2T, ASRGL1, MNS1, H1-3, FAM111B, GMPS, HADH, MIS18A, ACAT2, ALYREF, HPF1, KHDRBS1, MCM4, KIF2C, TYMS, BRIX1, EMP2, UBE2S, FOSL1, SPDL1, HLTF, SKA2, BRCA1, CENPU, XRCC2, FBL, KIFC1, SIVA1, MRPS26, HNRNPC, TOP2A, KPNB1, NME1, HSPA8, NAP1L4, EIF1AX, NASP, CDC20, BANF1, DHFR, SPC25, POLE3, EXOSC8, ORC6, ECI1, ODC1, CDC6, KCNMA1, TRIM59, EIF4EBP1, RABL6, MT-ND6, TTK, UBE2I, TOMM40, HNRNPAB, NUF2, ARHGAP29, LMNB2, NES, TUBB, NCAPD3, RBM17, MELK, TCP1, BCLAF1, KNL1, BIRC5, HNRNPF, ERH, CDK4, TPRKB, CRYAB, ZWILCH, POP7, CENPQ, DNAJC9, H2AC20, LBR, CSE1L, DLGAP5, CBX3, SPP1, RBMX, FAM111A, SAMD1, RMI2, CEP78, SUPT16H, NUCKS1, UBA2, TPX2, RPA2, RAD18, HJURP, SF3A3, FANCL, KNSTRN, MAGOHB, H1-2, MCM6, PARP1, BRIP1, SMC2, BUB1, MSH2, U2SURP, RTKN2, CCT5, CDT1, SAC3D1, PXMP2, TOMM5, MCM10, HPRT1, IFT25, ATAD2, CDKN3, HMMR, HNRNPA2B1, PA2G4, CKB, TRA2B, DKC1, NOP56, CSRP2, SLC25A5, BAZ1B, CACYBP, BLM, PBK, IMPDH2, HNRNPA1, HMGA1, LSM3, PRKDC, TIPIN, SERBP1, SNRPG, POLR3K, PSMC3IP, POLD2, ILF3, DCTPP1, TRIP13, RAN, POC1A, TCERG1, HNRNPA3, SGO1, CENPM, SRRT, SKA3, RFC4, CDCA5, PAGR1, POLR1E, ZWINT, CDCA4, EIF3A, CCDC34, UNG, LSM2, LMNB1, RAD51C, SUZ12

Column: FSB2-36-0-s001.xlsx-Table_S5-Unnamed_25
Caption: Reactome Pathway Database https://reactome.org/ or Metascape https://metascape.org/ and the results are provided in Tables **S3**  Table S1‐S6  Click here for additional data file
Genes (277): RHOD, RSU1, FLNA, SERPINE1, SHROOM3, CFL2, TMEM59, ACTN1, IGFBP7, PYGL, LAMB1, TIMP3, MCAM, SPARC, FLNC, KRT18, COL8A1, AMIGO2, UGP2, CSRP2, HSPG2, CRABP2, COPZ2, TRIM55, ATL1, ST6GAL2, THBS1, PALLD, TPM1, RAB32, MFAP2, MXRA8, NXN, PROCR, MYH9, PTGFRN, ADAM19, ACTN4, CAV2, GPX7, PPIC, ANXA6, NREP, DDB2, DAB2, FAM13C, OST4, IGFBP5, ACTR2, GAS6, TGFB1I1, PAPPA, ENC1, GOPC, NUPR1, OSTC, TIMP2, SCT, EN1, RAI14, GABBR2, GRN, ANO4, CREB3L1, EDIL3, NKAIN4, NNMT, STX12, TGFBI, TAGLN, PTK7, ITGAV, CXCL12, UBE2H, NPC2, ACTA2, TGFB2, CTSZ, TES, ENAH, FTL, MLLT11, LAMC1, ATP6V0E1, LAPTM4A, ITGB1, CDK6, SARAF, PAWR, MAFB, ADAM12, SEPTIN11, CCN2, MSX2, COLEC12, ARL4C, APLP2, PXDN, TMEM138, CLDND1, IGFBP3, P4HA2, SH3BGRL, RAP1B, C12orf75, UCHL1, CPE, LOXL2, COL4A2, MAGED2, CDKN1A, MMP14, LIMS1, AIG1, RBP1, AK1, THY1, MAP1A, ACTC1, SSPN, CSRP1, TLN1, TPM4, ARPC5, BMERB1, COL5A2, SNX2, ARSJ, CNN1, C5orf46, TSPAN2, KRT19, PON2, LRP1, TXNIP, VWA1, TUBB6, DNAJC1, CH25H, LGMN, ITGB5, TNC, MYADM, LUM, MYL9, LPP, COTL1, RHOC, PDLIM7, COL5A1, PPDPF, FSCN1, ARL4A, CYB561A3, COL18A1, MINDY2, CRISPLD2, TRIM9, CDC50A, QPRT, AKIP1, GLIPR2, PRICKLE1, VCAN, CTSB, LAMP1, LRRFIP1, RIT1, BAG2, MN1, CAVIN1, HSPB1, BMP1, ANKRD1, FAM114A1, SPOCD1, ARPC2, MICAL2, FARP1, MFAP5, DUSP1, FBN1, SPOCK1, FBLIM1, TM4SF1, EDN1, FLNB, CAP1, FOXN3, PDLIM1, SPCS3, TMEM45A, RBPMS, GLIPR1, ASAH1, PAM, CLIC4, LMOD1, SELENOM, TP53I3, DKK3, KRT8, PLPP1, GAP43, LIX1, SBDS, NABP1, ANXA3, MMP24OS, CALU, LRP10, SDC2, FSTL1, ILK, PDLIM5, LAYN, CD151, CD99, HEG1, APOE, SNAI2, TPM2, MFGE8, CERCAM, CALD1, COL1A1, ACKR3, CDH11, VASP, MEIS3, CYB5A, FILIP1L, GADD45B, GPX8, STK38L, PRSS23, CCDC80, PRDX6, NPTN, PERP, CNN2, LBH, IGFBP6, ITM2C, ACTB, HES4, PPP1R14A, PHLDB2, SDC1, FERMT2, CCDC107, SERPINH1, PEA15, VCL, MSRB3, SLC2A1, DSTN, SNX3, PLPP4, MXRA7, SELENOW, ZNF503, INHBA, LMCD1, MYL6, NES, C1orf54, COL4A1, RCAN1, NEXN, PLOD1, TMEM178A, SLC25A4, HACD1, LRRC17, FSTL3, COL1A2

Column: FSB2-36-0-s001.xlsx-Table_S5-Unnamed_29
Caption: Reactome Pathway Database https://reactome.org/ or Metascape https://metascape.org/ and the results are provided in Tables **S3**  Table S1‐S6  Click here for additional data file
Genes (430): PSMB9, ANPEP, NHERF2, IDO1, XRN1, CPXM1, IFNGR1, CTSD, NFKBIA, IL4I1, LGALS3BP, CD40, WNT5A, AK3, ACKR3, RASD1, IL15RA, NIBAN2, BIRC3, C3, EMP3, GFPT2, CXCL9, HM13, HLA-DMB, GJB2, P4HB, EMC7, IGSF8, CCL4, EXOC3L4, ADM, RND3, JUNB, HLA-DRB1, SOCS3, SAA4, GOLM1, CHI3L1, BID, MMP14, ODF2L, MAN1A1, CTSL, RARRES1, TNFAIP6, RCAN1, DCBLD1, EVA1A, NOS2, IFITM3, TMEM190, ACSL4, HLA-B, GRAMD1A, FMNL1, IL18BP, DNAJC3, BTN3A2, ATP2B1, CALHM6, WARS1, CDC42EP2, MKNK2, IL7R, NAMPT, CEBPB, CFB, C1R, RCN1, PRDX4, SSR4, EVA1B, SP100, CD68, RRAS, HLA-DRA, OSGIN2, PILRA, LIMK2, DYNLT1, HLA-DPB1, ODAPH, LMAN1, TNFSF13B, TCIRG1, LYN, CCL8, SLC16A3, SELENOS, MT1F, C1S, MT1H, GCHFR, APOL2, EIF1AY, VEGFC, IGFBP3, SRGN, CXCL3, EPSTI1, CYBA, PCNX2, SDC4, BBLN, SCARB2, PDXK, PRDX1, ZFP91, ABHD12, ATP13A3, CD47, PTGES, GNG11, BATF3, SLAMF8, IL11, MT1M, NNMT, PDIA3, TANK, UBE2L6, ATP1B3, IL32, MGST1, NPEPL1, GLRX, LUM, IL1A, TAPBP, ANXA5, CD274, MT1A, S100A13, ARPC1B, RILP, CLU, PSMA6, PMAIP1, CYB5R2, ADORA2A, LGALS3, SEC61B, POU2F2, WTAP, PTPN2, KCNG1, SLC39A14, SEC11C, OPTN, CD38, APOL1, PLAAT4, TMEM171, ICAM1, CCL2, PDE4DIP, PSMB10, CDV3, BCL2A1, OASL, COX14, GBP2, SELENOM, MAFB, OAZ1, TAGLN2, METRNL, CYP1B1, SLC7A7, LRP10, SOCS1, PLSCR1, LCN2, SPHK1, HLA-E, DDIT4, LRMDA, SNTB2, AOPEP, PTGDS, MT2A, CARD19, C1QTNF1, SAT1, NFKBIZ, RRAD, GSTO1, RCN3, SOD2, SEC61G, TNIP1, ASCL2, SLC43A2, TMSB10, CDCP1, PSME1, RAB31, CCL5, SLC2A5, TMEM132A, SERPINB1, RFLNA, IFI35, CHMP5, GLUL, PID1, SAA1, ST3GAL4, ASS1, TAP2, TNFRSF1B, PSME2, NINJ1, SERPINE2, SERINC2, DUSP1, EHD1, AGTRAP, MT1G, CXCL1, GYPC, ACSL1, RAB5IF, TMEM165, IGFBP7, PLGRKT, CSF3, HNMT, S100A6, SEC22B, TNIP3, IER2, SLC22A4, CCL3L1, LY6E, TXN, CXCL6, CCND1, GPR84, IL1B, IFI27, SMCO4, ALDH1A3, PLAUR, CTSC, B2M, STAT1, H2AC25, HCK, FBXO32, HLA-A, ITM2B, CFH, ETV7, TSC22D1, CYB561D2, TMEM205, NUCB2, PLAU, RGS3, FADS3, CTSS, TNFRSF12A, AIM2, FEZ1, INHBA, TFPI2, HLA-DMA, MARCKS, TSPAN4, CALM2, EDEM2, TMEM158, TAP1, SLFN5, PSMB8, PPIF, PTGS2, BAMBI, SLC43A3, PLPP3, DTX2, HLA-F, ATG3, SP110, RPL28, PDPN, ETHE1, CLEC2B, DPP4, IFI6, AIFM2, TMEM238, HMOX1, CSF2, CSTB, G0S2, AKR1B1, NDP, UBC, PNPLA2, LACC1, SCN1B, TMEM59, CCDC71L, PCED1A, CD82, CXCL10, SLC25A37, MT1X, IL6, UBALD2, CD74, TNFAIP2, SAA2, TNFRSF18, RAC2, RUNX2, FKBP11, A4GALT, UXS1, CCL3, MAFF, HAPLN3, COL7A1, GBP1, TGIF1, WIPI1, TRAF1, CXCL5, LRRC61, HLA-C, DES, IFI30, SLC2A6, SERP1, TMEM208, CD44, NQO1, PIM2, DCN, CYB561A3, TIMP1, CCL20, SLC16A6, LMO4, CXCL8, IFI44L, CH25H, KYNU, SMIM3, TGM2, CXCL2, CFLAR, TYMP, FXYD5, GSTK1, ACO1, TNFRSF6B, DRAM1, IL1R1, GBP5, IFITM1, OAF, HPCAL1, NRP2, HLA-DQB1, INSIG1, CLCF1, EBI3, CASP4, SH3BP1, SQOR, GBP3, PML, APOL3, CCL7, H2AC6, POPDC3, IRF1, MAP1LC3A, LAP3, FAM20C, ARHGAP22, UGP2, VAMP5, HLA-DPA1, ATF5, ABCC3, MT1E, STX11, GSDMD, LGALS1, SQSTM1, CA12, FBXO2, HIF1A, HSP90B1, MGLL, FTH1, CPD, CLIC3, SMOX, ISG15, TNFSF10, HLA-DQA1, IFIT3, BST2, MYDGF, RHBDF2, COX17, OAS1, CYB5R3, SPINT1, CTSB, FN1, MFSD2A, SLC39A8, SERPING1, TMEM50A, ZC3H12A, FTL, GCH1, CD55, IER3, TCIM, ITGB8, QSOX1, COXFA4L3
